Paper: PMC4913741
Source: Rummagene, which extracts columns of genes from supplementary tables. Genes are given as human symbols even where the study used another organism, and not in the table's order.

Column: medscimonit-22-2075.nxml--Gene_symbol
Caption: DEGs were identified, including 215 (51.56%) up-regulated and 202 (48.4%) down-regulated DEGs (Figure 2, **Table 1**)  The top 10 up- and down-regulated genesENPP2OLFML2BIBSPCOL1A2A2MCTSKLUMMAFBSEPP1SPP1TRIP13CTGFDRAP1PFKPSLC7A5KIAA0101FHL2FEN1CCNB1HNRNPF
Genes (20): A2M, CCN2, CCNB1, COL1A2, CTSK, DRAP1, ENPP2, FEN1, FHL2, HNRNPF, IBSP, LUM, MAFB, OLFML2B, PCLAF, PFKP, SELENOP, SLC7A5, SPP1, TRIP13
